Paper: PMC11881922
Gene lists read by software from the paper's tables and supplementary files (Rummagene). Names were converted to human gene symbols, whatever the organism studied; row order is not kept.

Column: sciadv.adu5110_sm.pdf-2-Target_antigen
Genes (11): CD8A, CD40, CD19, CD38, TNFRSF9, PTPRC, CD4, CR2, CD27, CD14, NCAM1

Column: sciadv.adu5110_sm.pdf-4-Target_antigen
Genes (6): MBP, EOMES, CD68, IL17A, FOXP3, TBX21
